Gene lists read by software from the paper's tables and supplementary files (Rummagene). Names were converted to human gene symbols, whatever the organism studied; row order is not kept.

Genes (11): CCN2, EFEMP1, FABP1, FBLN1, HLA-DPA1, MKI67, OLFM4, PTPRO, SNRPD1, TFRC, VIM
Column: mmc1.pdf-0-SLC26A2

Genes (97): ADM, AQP8, AREG, ARL14, ATP10B, ATP1B1, B3GNT5, BAG3, BMP2, BNIP5, CCL20, CCN2, CCNL1, CD55, CDH17, CDHR5, CEACAM5, CEACAM6, CEACAM7, CLDN23, CLDN4, COL17A1, CXADR, CXCL2, CXCL3, CYP3A5, DHRS9, DNAJB4, DSC2, DST, DUOX2, DUOXA2, DUSP1, DUSP8, EDN1, EFNA1, EFNB2, EGR1, EMP1, EPHA2, ERO1A, ERRFI1, FGFBP1, FOS, GCNT3, GPRC5A, HBEGF, HES1, HSPA1B, HSPA6, IFRD1, JUN, KLF4, KLF6, LAMA3, LAMB3, LAMC2, LDLR, LIPH, LMO7, MIDN, MUC12, MUC13, MXD1, NCOA7, NDRG1, NFKBIA, NFKBIZ, NRARP, NTRK2, OVOL1, PAG1, PLAUR, PLOD2, PMAIP1, PPP1R15A, RAP2B, RETREG1, RHOB, SDC4, SERPINH1, SLC11A2, SLC20A1, SLC26A2, SLC26A3, SLC2A1, SLC6A8, SORL1, TENT5A, TM4SF1, TMPRSS2, TMPRSS4, TOB1, TRIB1, TRIM31, VEGFA, ZFAND2A
Column: mmc7.xlsx-Enterocyte-CEACAM1

Genes (99): ASF1B, ATAD2, ATAD5, BARD1, BLM, BRCA1, BRCA2, BRI3BP, BRIP1, C21orf58, CCN1, CCNE2, CDC45, CDC6, CDCA7, CDT1, CENPK, CENPM, CENPU, CENPX, CHAF1A, CHEK1, CLSPN, DHFR, DNMT1, DONSON, DSCC1, DTL, DUT, E2F1, E2F8, ESCO2, FAM111B, FANCA, FANCG, FANCI, FBXO5, FEN1, FIRRM, GINS1, GINS2, GINS4, GMNN, H4C3, HACD3, HELLS, KIF20B, LIG1, LMNB1, MCM10, MCM2, MCM3, MCM4, MCM5, MCM6, MCM7, MCM8, MELK, MMS22L, MND1, MSH6, MTHFD1, MYBL2, MYO19, NASP, NFIC, NUCB2, ORC6, PAQR4, PCLAF, PCNA, PKMYT1, POLA2, POLQ, PRKDC, PTGDR, RAD51AP1, RARRES2, RBL1, RECQL4, RFC3, RFC4, RMI1, RMI2, RRM1, RRM2, SIVA1, SMC2, SMC4, SPC24, STMN1, TCF19, TIMELESS, TK1, UHRF1, UNG, WDR76, ZNF367, ZWINT
Column: mmc7.xlsx-TA-TYMS

Genes (99): ANLN, ARHGAP11A, ARL6IP1, ASPM, AURKA, AURKB, BIRC5, BORA, BUB1, CCNA2, CCNB1, CCNB2, CDC20, CDC25C, CDCA2, CDCA3, CDCA8, CDK1, CDKN3, CENPA, CENPE, CENPM, CENPW, CEP55, CKAP2, CKAP2L, CKAP5, CKS1B, CKS2, DEPDC1, DEPDC1B, DLGAP5, DTYMK, ECT2, FOXM1, GPSM2, GTSE1, HJURP, HMGB2, HMMR, KIF11, KIF14, KIF15, KIF18A, KIF20A, KIF20B, KIF23, KIF2C, KIF4A, KIFC1, KNL1, KNSTRN, KPNA2, LBR, LMNB1, MAD2L1, MELK, MKI67, NCAPD2, NCAPG, NCAPH, NDC80, NEK2, NUF2, NUSAP1, OIP5, PARPBP, PBK, PIMREG, PLK1, POC1A, PRAC2, PRC1, PRR11, PSRC1, PTTG1, RACGAP1, SACK1D, SAPCD2, SGO1, SGO2, SKA2, SMC2, SMC4, SPAG5, SPC25, SPDL1, STMN1, TACC3, TIPE1, TOP2A, TPX2, TROAP, TTK, TUBA1B, TUBB4B, UBE2C, UBE2S, ZWINT
Column: mmc7.xlsx-Prolif_TA-CENPF

Genes (96): ABCB1, ACER3, AQP3, BIRC3, C2, C4BPB, CD47, CD63, CDC25B, CDKN2A, CEACAM6, CFB, CLDN1, CLDN18, COL16A1, CPE, CST6, CXCL1, CXCL8, DMBT1, DST, DUSP10, FAM3B, FCGBP, FILIP1L, FLNA, FN1, FOXQ1, GABRE, GABRP, IFI6, IL23A, IL32, ITGA2, ITGB8, JSRP1, KLK10, KLK8, KRT17, KRT23, KRT6B, KRT7, LAMA3, LAMC2, LAMP5, LCN2, LPGAT1, LTB, MDK, MET, MIA, MSLN, MUC1, NCEH1, NFE2L3, NNMT, NRN1, PCSK1N, PDZK1IP1, PI3, PLAAT4, PLAUR, PMEPA1, PPBP, PROM1, PRSS2, RBP1, RBP4, REG1A, REG1B, S100A2, S100A9, SAA1, SAMD9, SELENOM, SERPINA1, SHF, SLC6A6, SOD3, TACSTD2, TAP2, TCN1, TESC, TFF1, TGFBI, TGM2, TINAGL1, TMPRSS3, TNF, TNFAIP2, TNFRSF11B, TRNP1, TYMP, UBD, WARS1, ZFP36L1
Column: mmc7.xlsx-Secr_Progenitors-MMP7

Genes (99): ABO, ACADS, ACVRL1, ADH1C, AGR3, AKR1C3, AMN, ANG, AOC1, APP, AQP1, ATP1A1, ATP8B1, B3GALT5, B3GNT7, CA12, CA2, CCDC47, CCN2, CES2, CES3, CFTR, CHP2, CLDN8, CLMN, COXFA4L3, CPM, DMBT1, FAM3C, FAM3D, FUCA1, GALNT1, GAS6, GNPTAB, GOLM1, GPT, GRN, GSTA1, HLA-G, HOXD1, HSBP1L1, HSPA1A, IQGAP2, ITM2C, KCNN4, KLF5, KLF9, LCN2, LEFTY1, LGALS2, LGR4, MAOA, MT1E, MT1F, MT1G, MT1H, MT1M, MT1X, MT2A, MUC1, MUC12, MUC4, MUC5B, NECTIN3, NEO1, NRIP1, NXPE1, NXPE4, PCK1, PDK4, PIGR, PKDCC, PKP2, PLA2G2A, PLCE1, PLLP, PPP1R12B, PTPRF, RARRES1, RARRES2, RHBDL2, RNF186, SEMA4G, SEMA6A, SHROOM3, SI, SLC28A2, SLC4A4, SLC60A1, SLPI, SOD3, SPON1, ST6GAL1, TMEM98, TNFRSF11A, TRABD2A, TSPAN7, UGT2A3, VSIG2
Column: mmc7.xlsx-Stem-like-OLFM4

Genes (96): AGR2, AKAP9, ALDH1A1, ANKRD36C, ANO7, ANXA13, AQP3, ARFGEF3, ATOH1, B3GNT6, B4GALT4, BCAS1, BEST2, CAPN9, CLCA1, COL16A1, CPE, CREB3L1, DEPP1, DLL1, DNAJC10, DNAJC12, ELAPOR1, ENTPD8, ERN2, FABP2, FAM174B, FAM177B, FCGBP, FFAR4, FGFR2, FMOD, FOXA3, FRZB, GALNT12, GALNT8, GFUS, GSN, HEPACAM2, HID1, HPCAL1, HSPA2, IL1R2, ITLN1, ITM2A, ITPR2, KCNMA1, KLF2, KLK1, KLK11, L1TD1, LRRC26, LYPD8, MB, MCF2L, MIA3, MLPH, MUC2, MUC4, NEDD4L, NEURL1, NNMT, NPDC1, NPIPB15, NR3C2, PLXDC2, PRUNE2, RAB26, RAB27A, RAP1GAP, RASD1, RBP4, REG1A, REG1B, REG4, REP15, RETNLB, RNASE1, SCGB2A1, SCNN1A, SELENOM, SERPINA1, SH3BGRL3, SMIM14, SPDEF, SPINK4, ST3GAL4, ST6GALNAC1, SYTL1, SYTL2, TFF1, TFF2, TFF3, TMEM61, TPSG1, WFDC2
Column: mmc7.xlsx-Goblet-ZG16

Genes (95): AMIGO2, C2CD4B, CACNA1A, CACNA1C, CACNA1D, CACNA2D1, CADPS, CAMK2B, CDKN1C, CEP126, CHGA, CHGB, COL2A1, CPE, CRYBA2, CXXC4, CYP4F3, DEPP1, DMXL2, DUSP4, EGR3, ERO1B, ETV1, FEV, GCG, GCH1, GCLC, GNG2, GULP1, HEPACAM2, HHEX, INSL5, INSM1, ISL1, KCNJ6, KIF19, KIF5C, KLK12, MAP1B, MDK, MLXIPL, MS4A8, MYEF2, NEFL, NEUROD1, NEUROG3, NFASC, NISCH, NKX2-2, NOL4, NOVA1, OR51E2, PAM, PAPPA2, PAX6, PCLO, PCSK1, PCSK1N, PYY, RAB3B, RASD1, RASSF6, REV3L, RFX3, RFX6, RGS2, RIMBP2, SCG2, SCG3, SCG5, SCGN, SEC11C, SETBP1, SLC18A1, SLC26A7, SLC29A4, SLC38A11, SSTR2, ST18, SYP, SYT13, SYT4, THSD7A, TMEM61, TNFAIP2, TP53INP1, TPH1, TPPP3, TSPAN5, TTLL7, TTR, TUBA1A, TUBB2B, UCN3, VWA5B2
Column: mmc7.xlsx-Enteroendocrine-SST

Genes (754): A1BG, ABCA7, ABCC2, ABCD1, ABCG8, ABI3, ACOT11, ACP5, ACRV1, ACSS2, ADA2, ADAMTS6, ADAP2, ADCY1, ADGRD1, ADORA3, ADPRH, ADRA2C, ADRB1, AFAP1L1, AGMO, AIF1, AIF1L, AKAP19, ALDH1A1, ALDH1A2, ALLC, ALOX15B, ALOX5AP, ALS2, AMACR, ANGPTL1, ANK2, ANKRD44, ANOS1, ANXA2R, APBB1IP, APCDD1, APOA2, APOBEC3H, APOC1, APOC2, APOD, APOE, AQP5, ARHGAP25, ARHGAP9, ARID5A, ARL4C, ARNT2, ARRDC4, ATAD3C, ATP10A, ATP13A4, ATP8B4, AZGP1, B3GNT8, BAMBI, BCAT1, BCL2L10, BCL2L15, BDKRB2, BEAN1, BEX4, BLACAT1, BMPR1B, BNIP3, BPIFA1, BPIFB1, BPIFB2, C11orf21, C1QA, C1QB, C1QC, C1orf162, C1orf53, C1orf54, C3AR1, C4BPA, C5AR1, C7, CA12, CA6, CACNA1A, CACNA2D1, CACNB4, CADM1, CALHM6, CAPN13, CAPN6, CAPS, CARD11, CARD6, CARMIL2, CASS4, CAV2, CAVIN3, CBX6, CCDC141, CCDC180, CCDC198, CCDC80, CCDC85A, CCL17, CCL4, CCL4L2, CCL5, CCN3, CCND2, CCR1, CD163, CD180, CD300A, CD300LF, CD33, CD36, CD4, CD52, CD53, CD68, CD7, CD72, CD74, CD84, CD86, CD8A, CD96, CDH3, CDH8, CDK2AP1, CDKN2A, CDX1, CERS3, CGNL1, CHI3L1, CHI3L2, CHIT1, CHPF, CHRM3, CHST11, CHST3, CIART, CILP, CKAP2L, CLCA1, CLDN11, CLDN14, CLDN18, CLEC2B, CLEC3A, CLEC4E, CLEC7A, CLIC2, CLTRN, CMKLR1, CMTM3, CNGB3, CNTN1, COL11A2, COL28A1, COL9A3, COLEC11, COLGALT2, COMP, COQ10B, COXFA4L3, CP, CPA5, CPE, CPNE8, CPQ, CREG2, CRYM, CSF1R, CSF2RA, CSGALNACT1, CSPG4, CSTA, CTF1, CTHRC1, CTSD, CTSH, CTSL, CTSW, CTXND1, CX3CL1, CXCL10, CXCL2, CXCL3, CXCL9, CYB5R1, CYBB, CYP1B1, CYP27B1, CYP39A1, CYP3A7, CYP7B1, CYTIP, DACT2, DCHS2, DCLK1, DDC, DDIT3, DDIT4, DDTL, DDX3Y, DEFB1, DENND2A, DERL3, DGKG, DISC1, DISP1, DLGAP5, DMBT1, DNAAF1, DNAAF4, DNAH10, DNAH7, DNAJC12, DNAJC5B, DNALI1, DOCK10, DOCK4, DOK2, DOK7, DPEP2, DPYD, DRD2, DST, DYNC1I1, EBF3, EBI3, EIF1AY, ELF5, EMB, ENG, ENPP2, EPHB2, EPHX2, EPOR, ERFE, ESRRG, ETV1, EVA1A, EVI2A, EVL, F10, F5, FAM131B, FAM174B, FAM20A, FAM222A, FAM3B, FBLN7, FBXL2, FCER1G, FCGR1A, FCGR2A, FCGR2B, FCGR3A, FCMR, FES, FGD3, FGFR3, FGR, FIBCD1, FJX1, FKBP2, FLT1, FMNL1, FN1, FOXC1, FOXC2, FOXD2, FOXF1, FOXJ1, FPR1, FRAS1, FREM1, FREM2, FRMD1, FUT1, FUT6, FXYD2, FYB1, GABRB3, GABRG2, GAD1, GADL1, GALNT14, GALNT5, GBP5, GFPT2, GIMAP5, GIMAP6, GIPC2, GJB1, GJB7, GJC3, GLMP, GMFG, GNAI1, GNB5, GNG7, GNGT2, GPAT2, GPER1, GPM6A, GPNMB, GPR132, GPR155, GPR158, GPR34, GPR82, GPRIN2, GRAP, GRB14, GREB1, GRIP1, GSTA4, GULP1, GYPC, H2BC21, H2BC4, H2BW1, H2BW2, H3C6, H4C8, HABP2, HAMP, HAVCR2, HCK, HCLS1, HCN1, HCN2, HCST, HDX, HEXA, HHLA2, HLA-DMB, HLA-DOA, HLA-DPA1, HLA-DPB1, HLA-DQA1, HLA-DQB1, HLA-DQB2, HLA-DRB1, HOXA7, HOXC12, HOXC13, HOXC6, HOXC9, HOXD1, HOXD10, HOXD11, HOXD3, HOXD8, HOXD9, HPGDS, HPN, HSD17B1, HTN1, HTR2B, HVCN1, ICAM2, ICOS, IFI30, IFIH1, IFITM10, IFT70A, IGF2BP3, IGFBP1, IGFL2, IGFLR1, IGSF1, IGSF6, IL10RA, IL21R, IL4I1, INHA, ISG20, ISL1, ITGAD, ITGAM, ITGAX, ITGB2, ITGB7, KBTBD11, KCNJ8, KCNK9, KCNMB4, KDM5D, KLB, KLF12, KLHL30, KLK4, LAG3, LAIR1, LAMP5, LAPTM5, LARP6, LAT2, LAYN, LCP1, LGALS1, LGI2, LILRB2, LILRB4, LIMCH1, LIMD2, LINGO1, LOC124903372, LONRF3, LPXN, LRP2, LRRC25, LRRC56, LSP1, LST1, LTBP3, LY6H, LY86, LY96, LYL1, LYPD3, LYPD8, LYSMD4, MAFB, MAMLD1, MAN2B1, MAOA, MAP2, MAPK8IP1, MAPRE2, MARK1, MAT1A, MATN3, MCOLN3, MCTP1, MDK, MELTF, MEOX2, MGAM2, MGP, MID2, MLLT11, MMP1, MMP9, MMRN1, MNDA, MORN3, MRPS11, MS4A4A, MS4A6A, MS4A7, MS4A8, MSR1, MSX1, MT2A, MTSS2, MUC12, MUC17, MUC4, MUC5AC, MYH11, MYO1F, MZB1, NBEA, NCF1, NCF2, NCKAP1L, NEB, NELL2, NEURL1B, NFE2, NICOL1, NKG7, NKX2-2, NLRP4, NMNAT2, NOS2, NOTUM, NPIPA5, NR2F2, NRG4, NT5DC4, NYNRIN, OBSL1, OLFM1, OLR1, OPRD1, OSBPL6, OSCAR, OSGIN1, OXGR1, P2RX6, PABPC3, PACSIN3, PALS2, PARP8, PARVG, PCK1, PCSK1N, PDCD1, PDE11A, PDE6G, PDLIM3, PEG10, PFN2, PHACTR1, PHLDA1, PHLDA3, PI3, PID1, PIK3AP1, PIK3IP1, PILRA, PKDCC, PKM, PLA1A, PLA2G2D, PLA2G4C, PLAAT1, PLCB3, PLD4, PLEKHB1, PLEKHG7, PLEKHH2, PLEKHO1, PON3, POPDC2, PPP1R1C, PPP2R2C, PRAM1, PRELP, PROX1, PRSS33, PSAP, PTGIS, PTPRD, PTPRO, PUDP, PVALB, PYGL, RAB30, RAB38, RAB42, RAET1L, RAMP1, RBMS1, RBP1, RBP7, RCAN2, RDH10, RDX, RENBP, RGL3, RGR, RGS1, RGS19, RGS2, RHOH, RLBP1, RNF144B, RNF186, ROR2, RPS4Y1, S100A1, S100A3, S100B, S1PR4, SAMSN1, SC5D, SCEL, SCGB3A1, SCIMP, SCN2A, SCN9A, SDK1, SDS, SEC14L2, SELENOP, SEMA3A, SEMA3E, SEMA4A, SERPINA3, SERPINA4, SERPINA5, SERPINE1, SERPINF1, SERPINF2, SERPING1, SESTD1, SFMBT2, SFRP2, SGCE, SGK1, SH3RF2, SHC3, SHISA4, SIGLEC10, SIGLEC15, SIGLEC7, SIRPA, SIX1, SIX2, SIX4, SLA, SLAMF7, SLAMF8, SLC11A1, SLC12A5, SLC1A3, SLC22A15, SLC22A5, SLC26A9, SLC2A5, SLC31A2, SLC37A2, SLC4A3, SLC5A12, SLC6A7, SLCO3A1, SLIT2, SMARCA1, SNAI3, SNORC, SOBP, SOD3, SOSTDC1, SOWAHD, SOX10, SOX5, SOX6, SOX8, SP5, SP8, SPC24, SPHK1, SPI1, SPINK5, SPIRE1, SPOCK2, SPP1, SPRR3, SRGN, SSBP2, ST3GAL1, ST3GAL6, STARD8, STK31, STRA6, STX11, SULT1B1, SYCE1L, SYN2, SYNGR1, SYNM, TACR2, TBC1D17, TBX5, TCFL5, TCN1, TCN2, TENM3, TESC, TFAP2A, TFF2, TGFBR3L, THBS2, TIMP1, TIPE2, TLE4, TLR2, TLR8, TLX1, TM4SF18, TM4SF19, TMC5, TMCC2, TMEM121, TMEM130, TMEM150C, TMEM220, TMEM238L, TMEM255B, TMEM52, TMEM70, TMEM86A, TMIGD3, TMOD1, TMPRSS3, TMPRSS5, TMSB4Y, TNFRSF11B, TNFRSF19, TNFRSF4, TNFRSF6B, TNFSF13B, TP53I11, TP53INP1, TPBG, TPRG1, TREM2, TREML2, TRIM50, TRIM6, TRIM72, TRPS1, TRPV4, TSC22D3, TSPAN32, TTC29, TTLL7, TTN, TTR, TTYH1, TTYH2, TUBB2B, TVP23A, TYROBP, UBE2E2, UBTD1, UCHL1, UCP2, USP9Y, UTY, VAMP5, VEPH1, VIPR1, VLDLR, VMAC, VMO1, VSIG4, VTCN1, WASF3, WDFY4, WDR72, WFS1, WIPF3, XCL1, ZBTB16, ZDBF2, ZDHHC11, ZFY, ZG16B, ZNF385A, ZNF396, ZNF556, ZNF618, ZNF671, ZNF682, ZNF697, ZNF821
Column: mmc8.xlsx-Pseudobulking_Met_vs_Prim-FeatureID

Genes (756): A1BG, ABCA7, ABCC2, ABCD1, ABCG8, ABI3, ACOT11, ACP5, ACRV1, ACSS2, ADA2, ADAMTS6, ADAP2, ADCY1, ADGRD1, ADORA3, ADPRH, ADRA2C, ADRB1, AFAP1L1, AGMO, AIF1, AIF1L, AKAP19, ALDH1A1, ALDH1A2, ALLC, ALOX15B, ALOX5AP, ALS2, AMACR, ANGPTL1, ANK2, ANKRD44, ANOS1, ANXA2R, APBB1IP, APCDD1, APOA2, APOBEC3H, APOC1, APOC2, APOD, APOE, AQP5, ARHGAP25, ARHGAP9, ARID5A, ARL4C, ARNT2, ARRDC4, ATAD3C, ATP10A, ATP13A4, ATP8B4, AZGP1, B3GNT8, BAMBI, BCAT1, BCL2L10, BCL2L15, BDKRB2, BEAN1, BEX4, BLACAT1, BMPR1B, BNIP3, BPIFA1, BPIFB1, BPIFB2, C11orf21, C1QA, C1QB, C1QC, C1orf162, C1orf53, C1orf54, C3AR1, C4BPA, C5AR1, C7, CA12, CA6, CACNA1A, CACNA2D1, CACNB4, CADM1, CALHM6, CAPN13, CAPN6, CAPS, CARD11, CARD6, CARMIL2, CASS4, CAV2, CAVIN3, CBX6, CCDC141, CCDC180, CCDC198, CCDC80, CCDC85A, CCL17, CCL4, CCL4L2, CCL5, CCN3, CCND2, CCR1, CD163, CD180, CD300A, CD300LF, CD33, CD36, CD4, CD52, CD53, CD68, CD7, CD72, CD74, CD84, CD86, CD8A, CD96, CDH3, CDH8, CDK2AP1, CDKN2A, CDX1, CERS3, CGNL1, CHI3L1, CHI3L2, CHIT1, CHPF, CHRM3, CHST11, CHST3, CIART, CILP, CKAP2L, CLCA1, CLDN11, CLDN14, CLDN18, CLEC2B, CLEC3A, CLEC4E, CLEC7A, CLECL1, CLIC2, CLTRN, CMKLR1, CMTM3, CNGB3, CNTN1, COL11A2, COL28A1, COL9A3, COLEC11, COLGALT2, COMP, COQ10B, COXFA4L3, CP, CPA5, CPE, CPNE8, CPQ, CREG2, CRYM, CSF1R, CSF2RA, CSGALNACT1, CSPG4, CSTA, CTF1, CTHRC1, CTSD, CTSH, CTSL, CTSW, CTXND1, CX3CL1, CXCL10, CXCL2, CXCL3, CXCL9, CYB5R1, CYBB, CYP1B1, CYP27B1, CYP39A1, CYP3A7, CYP7B1, CYTIP, DACT2, DCHS2, DCLK1, DDC, DDIT3, DDIT4, DDTL, DDX3Y, DEFB1, DENND2A, DERL3, DGKG, DISC1, DISP1, DLGAP5, DMBT1, DNAAF1, DNAAF4, DNAH10, DNAH7, DNAJC12, DNAJC5B, DNALI1, DOCK10, DOCK4, DOK2, DOK7, DPEP2, DPYD, DRD2, DST, DYNC1I1, EBF3, EBI3, EIF1AY, ELF5, EMB, ENG, ENPP2, EPHB2, EPHX2, EPOR, ERFE, ESRRG, ETV1, EVA1A, EVI2A, EVL, F10, F5, FAM131B, FAM174B, FAM20A, FAM222A, FAM3B, FBLN7, FBXL2, FCER1G, FCGR1A, FCGR2A, FCGR2B, FCGR3A, FCMR, FES, FGD3, FGFR3, FGR, FIBCD1, FJX1, FKBP2, FLT1, FMNL1, FN1, FOXC1, FOXC2, FOXD2, FOXF1, FOXJ1, FPR1, FRAS1, FREM1, FREM2, FRMD1, FUT1, FUT6, FXYD2, FYB1, GABRB3, GABRG2, GAD1, GADL1, GALNT14, GALNT5, GBP5, GFPT2, GIMAP5, GIMAP6, GIPC2, GJB1, GJB7, GJC3, GLMP, GMFG, GNAI1, GNB5, GNG7, GNGT2, GPAT2, GPER1, GPHRB, GPM6A, GPNMB, GPR132, GPR155, GPR158, GPR34, GPR82, GPRIN2, GRAP, GRB14, GREB1, GRIP1, GSTA4, GULP1, GYPC, H2AC19, H2BC21, H2BW1, H2BW2, H3C6, H4C8, HABP2, HAMP, HAVCR2, HCK, HCLS1, HCN1, HCN2, HCST, HDX, HEXA, HHLA2, HLA-DMB, HLA-DOA, HLA-DPA1, HLA-DPB1, HLA-DQA1, HLA-DQB1, HLA-DQB2, HLA-DRB1, HOXA7, HOXC12, HOXC13, HOXC6, HOXC9, HOXD1, HOXD10, HOXD11, HOXD3, HOXD8, HOXD9, HPGDS, HPN, HSD17B1, HTN1, HTR2B, HVCN1, ICAM2, ICOS, IFI30, IFIH1, IFITM10, IFT70A, IGF2BP3, IGFBP1, IGFL2, IGFLR1, IGSF1, IGSF6, IL10RA, IL21R, IL4I1, INHA, ISG20, ISL1, ITGAD, ITGAM, ITGAX, ITGB2, ITGB7, KBTBD11, KCNJ8, KCNK9, KCNMB4, KDM5D, KLB, KLF12, KLHL30, KLK4, LAG3, LAIR1, LAMP5, LAPTM5, LARP6, LAT2, LAYN, LCP1, LGALS1, LGI2, LILRB2, LILRB4, LIMCH1, LIMD2, LINGO1, LONRF3, LPXN, LRP2, LRRC25, LRRC56, LSP1, LST1, LTBP3, LY6H, LY86, LY96, LYL1, LYPD3, LYPD8, LYSMD4, MAFB, MAMLD1, MAN2B1, MAOA, MAP2, MAPK8IP1, MAPRE2, MARK1, MAT1A, MATN3, MCOLN3, MCTP1, MDK, MELTF, MEOX2, MGAM2, MGP, MID2, MLLT11, MMP1, MMP9, MMRN1, MNDA, MORN3, MRPS11, MS4A4A, MS4A6A, MS4A7, MS4A8, MSR1, MSX1, MT-CO3, MT2A, MTSS2, MUC12, MUC17, MUC4, MUC5AC, MYH11, MYO1F, MZB1, NBEA, NCF1, NCF2, NCKAP1L, NEB, NELL2, NEURL1B, NFE2, NICOL1, NKG7, NKX2-2, NLRP4, NMNAT2, NOS2, NOTUM, NPIPA5, NR2F2, NRG4, NT5DC4, NYNRIN, OBSL1, OLFM1, OLR1, OPRD1, OSBPL6, OSCAR, OSGIN1, OXGR1, P2RX6, PABPC3, PACSIN3, PARP8, PARVG, PCK1, PCSK1N, PDCD1, PDE11A, PDE6G, PDLIM3, PEG10, PFN2, PHACTR1, PHLDA1, PHLDA3, PI3, PID1, PIK3AP1, PIK3IP1, PILRA, PKDCC, PKM, PLA1A, PLA2G2D, PLA2G4C, PLAAT1, PLCB3, PLD4, PLEKHB1, PLEKHG7, PLEKHH2, PLEKHO1, PON3, POPDC2, PPP1R1C, PPP2R2C, PRAM1, PRELP, PROX1, PRSS33, PSAP, PTGIS, PTPRD, PTPRO, PUDP, PVALB, PYGL, RAB30, RAB38, RAB42, RAET1L, RAMP1, RBMS1, RBP1, RBP7, RCAN2, RDH10, RDX, RENBP, RGL3, RGR, RGS1, RGS19, RGS2, RHOH, RLBP1, RNF144B, RNF186, ROR2, RPS4Y1, S100A1, S100A3, S100B, S1PR4, SAMSN1, SC5D, SCEL, SCGB3A1, SCIMP, SCN2A, SCN9A, SDK1, SDS, SEC14L2, SELENOP, SEMA3A, SEMA3E, SEMA4A, SERPINA3, SERPINA4, SERPINA5, SERPINE1, SERPINF1, SERPINF2, SERPING1, SESTD1, SFMBT2, SFRP2, SGCE, SGK1, SH3RF2, SHC3, SHISA4, SIGLEC10, SIGLEC15, SIGLEC5, SIGLEC7, SIRPA, SIX1, SIX2, SIX4, SLA, SLAMF7, SLAMF8, SLC11A1, SLC12A5, SLC1A3, SLC22A15, SLC22A5, SLC26A9, SLC2A5, SLC31A2, SLC37A2, SLC4A3, SLC5A12, SLC6A7, SLCO3A1, SLIT2, SMARCA1, SNAI3, SNORC, SOBP, SOD3, SOSTDC1, SOWAHD, SOX10, SOX5, SOX6, SOX8, SP5, SP8, SPC24, SPHK1, SPI1, SPINK5, SPIRE1, SPOCK2, SPP1, SPRR3, SRGN, SSBP2, ST3GAL1, ST3GAL6, STARD8, STK31, STRA6, STX11, SULT1B1, SYCE1L, SYN2, SYNGR1, SYNM, TACR2, TBC1D17, TBX5, TCFL5, TCN1, TCN2, TENM3, TESC, TFAP2A, TFF2, TGFBR3L, THBS2, TIMP1, TIPE2, TLE4, TLR2, TLR8, TLX1, TM4SF18, TM4SF19, TMC5, TMCC2, TMEM121, TMEM130, TMEM150C, TMEM220, TMEM238L, TMEM255B, TMEM52, TMEM70, TMEM86A, TMIGD3, TMOD1, TMPRSS3, TMPRSS5, TMSB4Y, TNFRSF11B, TNFRSF19, TNFRSF4, TNFRSF6B, TNFSF13B, TP53I11, TP53INP1, TPBG, TPRG1, TREM2, TREML2, TRIM50, TRIM6, TRIM72, TRPS1, TRPV4, TSC22D3, TSPAN32, TTC29, TTLL7, TTN, TTR, TTYH1, TTYH2, TUBB2B, TVP23A, TYROBP, UBE2E2, UBTD1, UCHL1, UCP2, USP9Y, UTY, VAMP5, VEPH1, VIPR1, VLDLR, VMAC, VMO1, VSIG4, VTCN1, WASF3, WDFY4, WDR72, WFS1, WIPF3, XCL1, ZBTB16, ZDBF2, ZDHHC11, ZFY, ZG16B, ZNF385A, ZNF396, ZNF556, ZNF618, ZNF671, ZNF682, ZNF697, ZNF821
Column: mmc8.xlsx-Pseudobulking_Met_vs_Prim-FeatureName

Genes (1126): AACS, ABCA1, ABCA4, ABCC1, ABCC4, ABCD1, ABCD2, ABCD3, ABCG1, ABHD12, ABHD16A, ABHD2, ABHD3, ABHD4, ABHD5, ABHD6, ACAA1, ACAA2, ACACA, ACACB, ACAD10, ACAD11, ACAD8, ACAD9, ACADL, ACADM, ACADS, ACADSB, ACADVL, ACAT1, ACAT2, ACBD3, ACBD4, ACBD5, ACBD6, ACBD7, ACER1, ACER2, ACER3, ACHE, ACLY, ACOT1, ACOT11, ACOT12, ACOT13, ACOT2, ACOT4, ACOT6, ACOT7, ACOT8, ACOT9, ACOX1, ACOX2, ACOX3, ACOXL, ACP6, ACSBG1, ACSBG2, ACSF2, ACSF3, ACSL1, ACSL3, ACSL4, ACSL5, ACSL6, ACSM1, ACSM2A, ACSM2B, ACSM3, ACSM4, ACSM5, ACSM6, ACSS1, ACSS2, ACSS3, ADCY6, ADH1A, ADH1B, ADH1C, ADH4, ADH5, ADH6, ADH7, ADIPOQ, ADIPOR1, ADIPOR2, ADM5, ADPRM, ADTRP, AGK, AGMO, AGPAT1, AGPAT2, AGPAT3, AGPAT4, AGPAT5, AGPS, AGRN, AGT, AGTR1, AIG1, AKR1A1, AKR1B10, AKR1C1, AKR1C2, AKR1C3, AKR1C4, AKR1D1, AKT1, AKT2, ALDH1A3, ALDH1B1, ALDH2, ALDH3A1, ALDH3A2, ALDH3B1, ALDH3B2, ALDH7A1, ALDH8A1, ALDH9A1, ALG1, ALG12, ALG13, ALG14, ALG2, ALG3, ALG6, ALG8, ALG9, ALOX12, ALOX12B, ALOX15, ALOX15B, ALOX5, ALOX5AP, ALOXE3, ALPI, AMACR, AMBRA1, ANG, ANGPTL3, APOA1, APOA2, APOA4, APOA5, APOB, APOC1, APOC2, APOC3, APOD, APOE, APOH, APOM, ARF1, ARSA, ARSB, ARSD, ARSF, ARSG, ARSH, ARSI, ARSJ, ARSK, ARSL, ARV1, ASAH1, ASAH2, ASPG, ATG14, ATP8A1, ATP8A2, ATP8B1, ATP8B2, ATP8B3, AWAT1, AWAT2, B3GALNT1, B3GALT1, B3GALT2, B3GALT4, B3GNT5, B4GALNT1, B4GALT3, B4GALT4, B4GALT6, BAAT, BCHE, BCO1, BCO2, BDH1, BDH2, BMX, BPNT2, BRCA1, CBR1, CBR3, CBR4, CDIPT, CDS1, CDS2, CEL, CEPT1, CERK, CERS1, CERS2, CERS3, CERS4, CERS5, CERS6, CERT1, CES1, CETP, CH25H, CHAT, CHDH, CHKA, CHKB, CHPT1, CHRNA10, CHRNA6, CHRNE, CLC, CLN3, CLN6, CLN8, CLPS, CNBP, CNEP1R1, CNP, CNR1, CNR2, COLQ, CPNE3, CPNE6, CPNE7, CPS1, CPT1A, CPT1B, CPT2, CPTP, CRAT, CRLS1, CROT, CSNK1E, CSNK1G2, CSNK2A1, CSNK2A2, CTDNEP1, CTSA, CYP11A1, CYP11B1, CYP11B2, CYP17A1, CYP19A1, CYP1A1, CYP1A2, CYP1B1, CYP20A1, CYP21A2, CYP24A1, CYP26A1, CYP26B1, CYP26C1, CYP27A1, CYP27B1, CYP27C1, CYP2A13, CYP2A6, CYP2A7, CYP2B6, CYP2C18, CYP2C19, CYP2C8, CYP2C9, CYP2D6, CYP2E1, CYP2F1, CYP2J2, CYP2R1, CYP2S1, CYP2U1, CYP2W1, CYP39A1, CYP3A4, CYP3A43, CYP3A5, CYP3A7, CYP46A1, CYP4A11, CYP4A22, CYP4B1, CYP4F11, CYP4F12, CYP4F2, CYP4F22, CYP4F3, CYP4F8, CYP4V2, CYP4X1, CYP4Z1, CYP51A1, CYP7A1, CYP7B1, CYP8B1, CYSLTR1, CYSLTR2, DAB2IP, DAGLA, DAGLB, DBI, DDHD1, DDHD2, DECR1, DECR2, DEGS1, DEGS2, DGAT1, DGAT2, DGAT2L6, DGKA, DGKB, DGKD, DGKE, DGKG, DGKH, DGKI, DGKK, DGKQ, DGKZ, DHCR24, DHCR7, DHDDS, DHRS3, DHRS9, DLAT, DLD, DOLK, DOLPP1, DPAGT1, DPEP1, DPM1, DPM2, DPM3, EBP, ECHS1, ECI1, ECI2, EDN1, EDN2, EFR3A, EFR3B, EHHADH, ELOVL2, ELOVL3, ELOVL4, ELOVL5, ELOVL6, ELOVL7, ENPP1, ENPP2, ENPP3, ENPP4, ENPP5, ENPP6, ENPP7, EPHX1, EPHX2, EPHX3, EPHX4, ERLIN1, ERLIN2, ESYT1, ESYT2, ESYT3, ETFA, ETFB, ETFDH, ETNK1, ETNK2, ETNPPL, FA2H, FAAH, FAAH2, FABP1, FABP12, FABP2, FABP3, FABP4, FABP5, FABP6, FABP7, FABP9, FADS1, FADS2, FADS3, FADS6, FAR1, FAR2, FASN, FAXDC2, FDFT1, FDPS, FDX1, FFAR1, FFAR2, FFAR3, FFAR4, FGF1, FGF2, FGFR3, FGR, FIG4, FKBP11, FLT1, FLT3, FUT3, FUT5, FUT6, FUT7, G6PD, GAL3ST1, GALC, GBA1, GBA2, GBA3, GBGT1, GCDH, GDE1, GDPD1, GDPD2, GDPD3, GDPD4, GDPD5, GGPS1, GGT1, GGT5, GK, GK2, GK5, GLA, GLB1, GLTP, GLTPD2, GLYAT, GLYATL1, GLYATL2, GLYATL3, GM2A, GML, GNPAT, GPAA1, GPAM, GPAT2, GPAT3, GPAT4, GPC1, GPC2, GPC3, GPC4, GPC5, GPC6, GPCPD1, GPD1, GPD1L, GPD2, GPIHBP1, GPLD1, GPR119, GPR18, GPR42, GPR55, GPX1, GPX2, GPX3, GPX4, GPX5, GPX6, GPX7, GPX8, GSTA1, GSTM2, GSTP1, HACD1, HACD2, HACD3, HACD4, HACL1, HADH, HADHA, HADHB, HAO1, HAO2, HEXA, HEXB, HHAT, HHATL, HILPDA, HMGCL, HMGCLL1, HMGCR, HMGCS1, HMGCS2, HPGD, HPGDS, HSD17B1, HSD17B10, HSD17B12, HSD17B4, HSD17B7, HSD17B8, HSD3B1, HSPG2, HTR2A, HTR2B, HTR2C, HYCC1, IDI1, IDI2, IMPA1, IMPA2, INPP1, INPP4A, INPP4B, INPP5A, INPP5B, INPP5D, INPP5E, INPP5F, INPP5J, INPP5K, INPPL1, INS, IP6K1, IP6K2, IP6K3, IPMK, IPPK, IRS1, IRS2, ISYNA1, ITPK1, ITPKA, ITPKB, ITPKC, ITPR1, ITPR2, ITPR3, ITPRIP, ITPRIPL1, ITPRIPL2, IVD, KDSR, KIT, KPNB1, LAMTOR1, LBR, LCAT, LCLAT1, LDAH, LDLRAP1, LEP, LGALS13, LIPA, LIPC, LIPH, LIPI, LMF1, LONP2, LPAR1, LPAR2, LPAR3, LPAR4, LPAR5, LPAR6, LPCAT1, LPCAT2, LPCAT3, LPCAT4, LPGAT1, LPIN1, LPIN2, LPIN3, LPL, LRAT, LRP1, LRP2, LRP8, LSS, LTA4H, LTB4R, LTC4S, LY6G5B, LYPLA1, LYPLA2, MAPKAPK2, MBOAT1, MBOAT2, MBOAT4, MBOAT7, MBTPS1, MBTPS2, MCAT, MCEE, MDGA1, MDGA2, MECR, MFSD2A, MGLL, MGST2, MGST3, MIF, MINPP1, MIOX, MLYCD, MMAA, MMUT, MOGAT1, MOGAT2, MOGAT3, MPDU1, MPP1, MPP2, MPP3, MPP4, MPP7, MSMO1, MTM1, MTMR1, MTMR12, MTMR14, MTMR2, MTMR3, MTMR4, MTMR6, MTMR7, MTMR8, MTMR9, MVD, MVK, NAAA, NAGA, NAGPA, NAPEPLD, NCEH1, NDUFAB1, NEU1, NEU2, NEU3, NEU4, NFYA, NFYB, NFYC, NOS2, NPC1L1, NPC2, NR0B2, NR1H2, NR1H3, NR1H4, NSDHL, NSMAF, NUDT19, NUDT5, NUDT7, NUDT9, NUP98, NUS1, OCRL, OLAH, OPN1LW, OPN1MW, OPN1SW, ORMDL1, ORMDL2, ORMDL3, OSBP, OSBP2, OSBPL10, OSBPL11, OSBPL1A, OSBPL2, OSBPL3, OSBPL5, OSBPL6, OSBPL7, OSBPL8, OSBPL9, OXCT1, OXCT2, OXER1, OXSM, PAFAH1B1, PAFAH1B2, PAFAH1B3, PAFAH2, PAG1, PALS1, PANK2, PCCA, PCCB, PCTP, PCYT1A, PCYT1B, PCYT2, PDE10A, PDE11A, PDE12, PDE1A, PDE1B, PDE1C, PDE2A, PDE3A, PDE3B, PDE4A, PDE4B, PDE4C, PDE4D, PDE4DIP, PDE5A, PDE6A, PDE6B, PDE6C, PDE6D, PDE6G, PDE6H, PDE7A, PDE7B, PDE8A, PDE8B, PDE9A, PDGFA, PDGFB, PDGFRA, PDGFRB, PDHA1, PDHA2, PDHB, PDHX, PDK1, PDK2, PDK3, PDK4, PDP1, PDP2, PDPR, PDSS1, PDSS2, PEBP1, PEBP4, PECR, PEMT, PEX2, PEX7, PGAP1, PGAP3, PGP, PGS1, PHOSPHO1, PHYH, PI4K2A, PI4K2B, PI4KA, PI4KB, PIBF1, PICALM, PIGA, PIGB, PIGC, PIGF, PIGG, PIGH, PIGK, PIGL, PIGM, PIGN, PIGO, PIGP, PIGQ, PIGS, PIGT, PIGU, PIGV, PIGW, PIGX, PIGY, PIGZ, PIK3C2A, PIK3C2B, PIK3C2G, PIK3C3, PIK3CA, PIK3CB, PIK3CD, PIK3CG, PIK3IP1, PIK3R1, PIK3R2, PIK3R3, PIK3R4, PIK3R5, PIK3R6, PIKFYVE, PINLYP, PIP4K2A, PIP4K2B, PIP4K2C, PIP5K1A, PIP5K1B, PIP5K1C, PIP5KL1, PISD, PITPNA, PITPNB, PITPNC1, PITPNM1, PITPNM2, PITPNM3, PLA1A, PLA2G10, PLA2G12A, PLA2G12B, PLA2G15, PLA2G1B, PLA2G2A, PLA2G2C, PLA2G2D, PLA2G2E, PLA2G2F, PLA2G3, PLA2G4A, PLA2G4B, PLA2G4C, PLA2G4D, PLA2G4E, PLA2G4F, PLA2G5, PLA2G6, PLA2G7, PLA2R1, PLAA, PLAAT2, PLAAT3, PLAAT4, PLAAT5, PLAUR, PLB1, PLBD1, PLBD2, PLCB1, PLCB2, PLCB3, PLCB4, PLCD1, PLCD3, PLCD4, PLCE1, PLCG1, PLCG2, PLCH1, PLCH2, PLCL1, PLCL2, PLCXD1, PLCXD2, PLCXD3, PLCZ1, PLD1, PLD2, PLD3, PLD4, PLD5, PLD6, PLEK, PLEKHA1, PLEKHA2, PLEKHA3, PLEKHA4, PLEKHA8, PLP1, PLP2, PLPP1, PLPP2, PLPP3, PLPP4, PLPP5, PLPP6, PLPP7, PLPPR1, PLPPR2, PLPPR3, PLPPR4, PLPPR5, PLSCR1, PLSCR2, PLSCR3, PLSCR4, PLSCR5, PLTP, PM20D1, PMVK, PNLIP, PNLIPRP2, PNMT, PNPLA1, PNPLA2, PNPLA3, PNPLA4, PNPLA5, PNPLA6, PNPLA7, PNPLA8, PON1, PON2, PON3, POR, PPARA, PPARD, PPARGC1A, PPIE, PPIP5K1, PPIP5K2, PPM1L, PPT1, PPT2, PRDX6, PREX1, PREX2, PRG3, PRKAA2, PRKAB2, PRKAG2, PRKAR1A, PRKCD, PRKD1, PRKD2, PRKD3, PRPF19, PRXL2B, PSAP, PTAFR, PTDSS1, PTDSS2, PTEN, PTGDR, PTGDR2, PTGDS, PTGER1, PTGER2, PTGER3, PTGER4, PTGES, PTGES2, PTGES3, PTGES3L-AARSD1, PTGFR, PTGFRN, PTGIR, PTGIS, PTGR1, PTGR2, PTGS1, PTGS2, PTK2, PTPMT1, PTPN13, RAB14, RAB4A, RAB5A, RAN, RARRES2, RBM12, RBP1, RBP2, RBP3, RBP4, RDH10, RDH11, RDH12, RDH5, RFTN1, RHO, RIC3, RLBP1, RPE65, RUFY1, RXRA, S1PR1, S1PR2, S1PR3, S1PR4, S1PR5, SACM1L, SAMD8, SBF1, SC5D, SCAP, SCARB2, SCARF1, SCD, SCD5, SCP2, SCP2D1, SDC1, SDC2, SDC3, SDC4, SDR16C5, SEC14L1, SEC14L2, SEC14L3, SEC14L4, SEC14L5, SEC14L6, SELENOI, SERAC1, SFRP1, SGMS1, SGMS2, SGPL1, SGPP1, SGPP2, SIRT4, SLC18A3, SLC25A1, SLC25A17, SLC27A1, SLC27A2, SLC27A3, SLC27A4, SLC27A5, SLC27A6, SLC44A1, SLC44A2, SLC44A3, SLC44A4, SLC44A5, SLC5A11, SLC5A3, SLC5A7, SMG1, SMPD1, SMPD2, SMPD3, SMPD4, SMPDL3A, SMPDL3B, SNX17, SOAT1, SOAT2, SOD1, SP1, SPHK1, SPHK2, SPTLC1, SPTLC2, SPTLC3, SPTSSA, SPTSSB, SQLE, SRD5A3, SREBF1, SREBF2, ST3GAL2, ST3GAL4, ST3GAL5, ST3GAL6, ST6GALNAC3, ST6GALNAC4, ST6GALNAC6, ST8SIA1, ST8SIA2, ST8SIA3, ST8SIA4, ST8SIA5, STARD10, STARD13, STARD3, STARD4, STARD5, STARD6, STARD7, STARD8, STARD9, STOML2, STRA6, STS, SULT2B1, SUMF1, SYNJ1, SYNJ2, TBXA2R, TBXAS1, TDP1, TDP2, TECR, TEK, TGFB1, TGFBR3, THEM4, THEM5, TIPE3, TM7SF2, TMEM150A, TMEM86B, TNF, TNFRSF1A, TNFSF4, TPTE2, TRPM2, TTC7B, TTR, TWIST1, TYSND1, UBE2S, UGCG, UGT1A1, UGT8, UNC119, UNC119B, VAC14, VAPA, VAPB, VKORC1, VKORC1L1, WDR81, WDR91
Column: mmc9.xlsx-Hoja1-Gene_Symbol

Genes (101): ABCD1, ABCD2, ABCD3, ABCD4, ACAA1, ACAD11, ACOT2, ACOT4, ACOT8, ACOX1, ACOX2, ACOX3, ACSL1, ACSL3, ACSL4, ACSL5, ACSL6, AGPS, AGXT, AMACR, BAAT, CAT, CRAT, CREBBP, CROT, DAO, DDO, DECR2, DHRS4, ECH1, ECI2, EHHADH, EP300, EPHX2, FAR1, FAR2, GNPAT, GSTK1, HACL1, HAO1, HAO2, HMGCL, HSD17B4, IDH1, IDH2, MLYCD, MPV17, MPV17L, MVK, NCOA1, NCOA2, NCOA3, NOS2, NUDT12, NUDT19, NUDT7, PAOX, PECR, PEX1, PEX10, PEX11A, PEX11B, PEX11G, PEX12, PEX13, PEX14, PEX16, PEX19, PEX2, PEX26, PEX3, PEX5, PEX5L, PEX6, PEX7, PHYH, PIPOX, PMVK, PPARA, PPARD, PPARG, PPARGC1A, PPARGC1B, PRDX1, PRDX5, PXMP2, PXMP4, RXRA, RXRB, SCP2, SLC25A17, SLC27A2, SOD1, SOD2, TMEM135, TRIM37, TYSND1, UBE2D1, UBE2D2, XDH, ZFAND6
Column: mmc10.xlsx-Peroximal_genes-Gene

Paper: PMC13581992
